Gene lists read by software from the paper's tables and supplementary files (Rummagene). Names were converted to human gene symbols, whatever the organism studied; row order is not kept.

Genes (13): CCL2 CCL5 CXCL10 IL10 IL13 IL15 IL17A IL2 IL4 IL5 IL6 IL7 IL9
Column: 1465-9921-8-49.nxml--Cytokines_Chemokines
Caption: Levels of IL-7, IL-8, IL-**1**  Cytokines and chemokines in lung homogenatesIL-1αIL-1βIL-2IL-4IL-5IL-6IL-7IL-8 (KC)IL-9IL-10IL-12p70IL-13IL-15IL-17TNFαIFNγG-CSFGM-CSFIP-10MCP-1MIP1αRANTES

Paper: PMC1950505
